Paper: PMC7118735
Gene lists read by software from the paper's tables and supplementary files (Rummagene). Names were converted to human gene symbols, whatever the organism studied; row order is not kept.

Column: Table_1.DOC-0-Gene_Name; fonc-10-00394.nxml--Gene_name
Caption: 0.05 was considered as statistically significant difference. Detailed characteristics of immunohistochemistry data are in **Supplementary Table 1**  Click here for additional data file
Genes (5): CGNL1, CRNN, CRYAB, ECM1, GPX3
